Paper: PMC13673921
Source: Rummagene, which extracts columns of genes from supplementary tables. Genes are given as human symbols even where the study used another organism, and not in the table's order.

Column: v1.xml-Table_1-RNA_modification
Genes (15): YTHDC1 METTL16 YBX1 METTL5 YTHDF2 ALKBH5 FTO WTAP METTL4 TRMT61A RBM15 YTHDF1 ALYREF METTL14 ALKBH1

Column: v1.xml-Table_1-Regulator
Genes (5): ADAR METTL3 NSUN2 TRMT6 NAT10

Column: v1.xml-Table_2-RNA_modification
Genes (13): FTO JMJD8 IGF2BP3 HNRNPUL1 SMAD6 PKM PMEPA1 YTHDF1 SLC7A11 SLC7A5 CDK6 DDIAS ENO1

Column: v1.xml-Table_2-Regulator_class
Genes (11): ALYREF GPNMB METTL1 TRMT10C DKC1 PUS7 NAT10 HSP90AB1 NSUN6 NSUN2 YBX1

Column: v1.xml-Table_2-Targets
Genes (11): NFE2L3 PGK1 PBX1 CDC25A DDX5 MYC TNFAIP3 RNF7 FZD10 TRIM44 MN1
